Gene lists read by software from the paper's tables and supplementary files (Rummagene). Names were converted to human gene symbols, whatever the organism studied; row order is not kept.

Genes (344): ABCC9 ABCD1 ACHE ADRA2B AP1M1 AP2A2 AP2S1 APOB ARG1 ARHGAP30 ARHGAP35 ARSH ASAH1 ASB8 ATF1 ATP4A ATP4B AVP B3GNT2 B3GNT7 BAD BDKRB1 BRAF BTRC C5 CAB39L CACNB2 CACNG8 CALCRL CALU CASP3 CASP7 CBL CCL16 CCR4 CD247 CD44 CD8B CDH7 CDK1 CDKN1A CDKN1B CDKN2C CENPC CENPL CENPQ CEP41 CFI CHMP4C CHRM5 CHUK CLDN10 CLDN14 CNTRL COL27A1 COL28A1 COL5A2 COL6A1 COX5A COX6B1 CSGALNACT2 CSH1 CSNK1D CSNK1G2 CTSF CYBB CYBRD1 CYP1A1 CYP1A2 CYP26C1 CYP2D6 CYSLTR1 DCTD DDOST DEFB110 DEFB121 DNAJB9 DNM2 DPP4 DTNBP1 DTX4 EEA1 EFTUD2 EHD1 EIF4A1 EIF4B EIF4H ELOVL7 ERBB3 ERCC2 EXOSC1 F13A1 FAM153A FANCA FBXO5 FCGR3A FGD2 FGD4 FGF22 FGF5 FGF6 FGF7 FGFR2 FN1 FRS2 FRS3 FTL FZD7 GABRG3 GALNT7 GINS4 GJC1 GM2A GNAI2 GNAT2 GNB1 GNG11 GNG3 GNG4 GNG8 GNGT1 GNPAT GNPNAT1 GRAP2 GRB2 GRIK1 GRIN2C GSK3A GSN GSTM5 GTF2B GTF2F2 GTF2H4 GXYLT2 H2AC14 H2AC8 H2BC1 H2BC12 H2BC13 H2BC17 H2BC5 HDAC11 HDAC3 HIF1A HLA-A HLA-DQA2 HLA-DRB3 HNRNPA1 HNRNPA3 HSPG2 HTR1D IFNA17 IFNA2 IGFBP1 IL1B IMPDH2 IRAK3 ITK ITPR2 JAK2 JUN KALRN KCNA10 KCNG2 KCNJ15 KCNJ5 KL KLC4 KLHDC3 KPNA4 KRAS LCAT LIMK2 LRAT LUM MAML3 MAP2K1 MAP2K2 MAPK1 MAPK11 MAPK3 MAPK8 MAVS MCM3 MDM2 MED11 MLST8 MMP9 MNAT1 MT-ND1 MTTP MYL3 MYO6 MYOG NAMPT NCF2 NEFL NELFA NFKBIA NGF NOD1 NOP56 NR1D1 NR2F1 NRG4 NUP35 NUP43 NUP54 NUP58 NUP62 NUP88 ONECUT1 OPLAH ORC1 ORC3 P2RY1 PAK2 PARD3 PATJ PDE9A PF4 PGAM2 PHLPP1 PIGW PIK3C2A PIK3R1 PIK3R2 PIK3R5 PLA2G4A PLCG2 POLA2 POLD2 POLD4 POLE POLR2B POLR2E POLR2F POLR2G POLR2H POLR3H POM121 PPP2CA PPP2CB PPP2R1A PRIM2 PRKACB PRKACG PRKAR1B PRKCZ PROZ PRPF6 PSEN2 PSMA1 PSMA2 PSMA3 PSMA4 PSMA5 PSMA7 PSMB3 PSMB4 PSMB5 PSMB6 PSMB7 PSMB8 PSMB9 PSMC2 PTPN1 PVR RAF1 RAN RBL1 RBPJ RGMB RHOA RIPK2 RND1 RNPS1 ROBO3 RPA3 RPL14 RPL15 RPS27A RPS6KA1 RPS6KA3 RPS6KA4 RPS6KB1 SAR1B SDC3 SGPL1 SHC2 SKIL SLC1A6 SLC22A16 SLC27A2 SLC38A2 SLC6A1 SLC6A3 SLC7A10 SLCO1A2 SNAPC4 SOS1 SPDL1 SPTBN5 SQLE SRD5A1 SRSF1 ST3GAL1 ST6GALNAC3 STAM STAT5A SUCLA2 SUOX SUPT16H TAF1B TBL1XR1 TBP TBXA2R TCIRG1 TFDP1 TGS1 TNRC6A TPM1 TPM3 TRAF3 TRAF6 TRPC3 TUBB2B TYK2 UBA52 UBE2D1 UBE2D3 UBE2E1 UBE2T UPP1 VAMP8 VPS37C WARS1 WWTR1 XPC XPO5 XRCC5 ZFYVE16 ZFYVE9 ZNF473
Column: pone.0123047.s007.xlsx-Table_S6_C2_CPREACTOME_trt_5_--Unnamed_32

Genes (324): ABCD1 ACLY ADRB1 AGT AP1M2 AP2B1 APP ARG2 ARHGAP31 ARHGEF11 ARHGEF9 ARSI ASAH2 ASB9 ATP4B ATP7A AVPR1A B3GNT3 B4GALT1 BAD BDKRB2 BUB1 C5AR1 C6 CACNA1A CACNB3 CALM1 CAP1 CASP8 CCL17 CCNA1 CCR5 CD28 CDC27 CDH8 CDK1 CDK2 CDK9 CDKN1A CDKN1B CDKN2D CENPH CENPM CENPT CEP57 CGA CHMP5 CHPF CHUK CLDN11 CLDN15 COL28A1 COL2A1 COL6A1 COL6A2 COX5B COX6C CR1 CREB1 CSNK1D CSNK1E CSPG4 CTSA CTSH CUL1 CXCL8 CYP1B1 CYP27A1 CYP2E1 CYP4A11 CYSLTR2 DEFB112 DEFB123 DGUOK DIS3 DNAJC3 DOLK DPYSL2 E2F1 ECT2 EHD2 EIF3G EIF4A2 EIF4E ELK1 ERBB4 ERCC3 EXOSC2 F5 FANCB FASN FAU FGD3 FGF23 FGF6 FGF7 FGF8 FGFR3 FLNB FLVCR1 FTH1 FYN FZD8 GABRR1 GAK GALNT8 GJC2 GNA12 GNAO1 GNAZ GNB2 GNG12 GNG4 GNG5 GNGT1 GNGT2 GPAM GRB10 GRB2 GRIK2 GRIN2D GSTO1 GTF2E1 GTF2H1 H1-0 H2AC14 H2BC1 H2BC13 H2BC14 H2BC3 H2BC9 H3-3B H4C1 HBEGF HCST HDAC2 HEXA HIF1A HLA-DRB1 HLA-DRB5 HNRNPA2B1 HNRNPC HPSE HTR1E IBSP IFNA2 IFNA21 IL1R1 IRAK4 ITPR3 JAK3 KAT2A KCNA2 KCNG3 KCNJ16 KCNJ6 KLB KPNA5 LAT LDLR LIG1 LMNA LONP2 LRP2 MAD2L1 MAGED1 MAMLD1 MAP2K1 MAP2K2 MAPK1 MAPK10 MAPK11 MAPK12 MARS2 MCM4 MED12 MLST8 MNAT1 MT-ND2 MTOR MYL4 NCAM1 NCF4 NDST1 NECTIN1 NEO1 NFS1 NFYA NMT1 NOD2 NR2F6 NR3C1 NR4A1 NSF NT5C NUP37 NUP42 NUP50 NUP62 NUP85 NUP93 OGN ONECUT3 ORC2 ORC4 P4HB PALS1 PARD6A PDPK1 PF4V1 PGK1 PGR PIGX PIK3C2B PIK3R2 PIK3R3 PIK3R6 PLA2G4A PLA2G4D PLCG1 PLG POLD3 POLE POLE2 POLR2C POLR2F POLR2G POLR2H POLR2I POLR3K PPP2CA PPP2CB PPP2R1A PPP2R2A PRKACG PRKAR1A PRKAR2A PRKG1 PRPF8 PSENEN PSMA2 PSMA3 PSMA4 PSMA5 PSMA6 PSMA8 PSMB4 PSMB5 PSMB6 PSMB7 PSMB8 PSMB9 PSMC1 PSMC3 PTEN RAC1 RACGAP1 RAE1 RALA RANBP2 RAP1A RBL2 RFC2 RHOB RNF135 ROBO1 ROCK1 RPL15 RPS6KA2 RPS6KA5 RPTOR RUVBL1 SDC4 SEC13 SGPP1 SH3KBP1 SHC3 SLBP SLC1A7 SLC27A5 SLC38A3 SLC67A1 SLC6A11 SLC6A5 SLC7A11 SLCO1B1 SLIT2 SMAD2 SNAPC5 SNW1 SPHK1 SRC SRD5A2 SRSF11 ST3GAL2 ST6GALNAC4 STAM2 STAT5B STS SUPT4H1 TAB1 TAF1C TF TGIF1 TGS1 TM7SF2 TNRC6B TPM2 TPM4 TRIM25 TRPC6 TST TUBB3 UBE2C UBE2E1 UCHL5 UPP2 USP1 USP18 VEGFA VPS37D XRCC6 YAP1 YARS1
Column: pone.0123047.s007.xlsx-Table_S6_C2_CPREACTOME_trt_5_--Unnamed_33

Genes (318): ABCD2 ACOT8 ADRB2 ALAS1 AP1S1 AP2M1 ARHGAP35 ARHGEF12 ARRB1 ARSJ ASAH2B ASL ATG7 ATP7A ATP7B AVPR1B B3GNT4 B4GALT2 BRAF BRS3 BUB1B C7 CACNA1B CACNB4 CALM2 CASP9 CASR CCL19 CCNA2 CCR6 CD36 CD4 CDC45 CDH9 CDKN1A CDKN1B CDT1 CENPI CENPN CEP63 CHMP6 CHPF2 CHUK CKAP5 CLDN12 CLDN16 COL2A1 COL3A1 COL6A2 COL6A3 COX6A1 COX7A2L CREB1 CRH CRK CRP CSNK1E CTSK CUL1 CUL5 CYP21A2 CYP27B1 CYP2F1 CYP7A1 CYSLTR1 DAGLA DCN DCTN1 DEFB113 DEFB124 DEGS1 DHODH DNAJB11 DOLPP1 E2F3 EDEM1 EGFR EIF3H EIF4A3 EIF4G1 EP300 ERCC2 ERCC6 EREG EXOSC3 F8 FANCC FFAR1 FGD1 FGD4 FGF3 FGF7 FGF8 FGF9 FGFR4 FOS FTH1 FTL FZD9 GABRR2 GALNT9 GBP1 GJD2 GK GNA13 GNAQ GNB1 GNB3 GNG13 GNG5 GNG7 GNGT2 GPAT2 GRB14 GRB2 GRIK3 GSTO2 GTF2E2 GTF2H2 H1-1 H2AC4 H2BC1 H2BC14 H2BC15 H2BC3 H4C2 HDAC3 HEXB HIP1R HLA-A HLA-DRB3 HLA-F HNRNPA3 HNRNPD HPSE2 HRAS HTR1F ICAM1 IFNA21 IFNA4 IL1R2 IQGAP1 IRF3 KAT2B KCNA3 KCNG4 KCNJ2 KCNJ9 KHSRP KL KPNB1 KRAS LCK LDLRAP1 LY96 LYN MAP2K2 MAP2K3 MAPK11 MAPK13 MAPK14 MAPK3 MAPK8 MAPT MCM5 MDH2 MED1 MED13L MFNG MNAT1 MPI MT-ND3 MTOR MYL6 NARS1 NCBP1 NDST2 NECTIN2 NFYB NMNAT1 NOP56 NR3C1 NR4A1 NRP1 NT5C1A NTN3 NTRK1 NUP107 NUP43 NUP54 NUP58 NUP85 NUP88 OMD OPRM1 ORC3 ORC5 PARD3 PARP1 PAX6 PDIA3 PDIA5 PELI1 PER1 PICK1 PIK3C2G PIK3CA PIK3R3 PIP4K2A PLA2G5 PLAUR PLCB1 PLTP PMAIP1 PNLIP POLD4 POLE2 POLR2A POLR2D POLR2G POLR2H POLR2I POLR2J POM121 POU2F1 PPP2CB PPP2R1A PPP2R1B PRCP PRKACA PRKACB PRKAR1A PRKAR1B PRKAR2B PRKG2 PRL PRSS1 PSMA1 PSMA3 PSMA4 PSMA5 PSMA6 PSMA7 PSMB1 PSMB5 PSMB6 PSMB7 PSMB8 PSMB9 PSMC1 PSMC2 PSMC4 PTPN6 RAC2 RALB RANBP2 RAP1B RBM8A RFC3 RHOA RHOC RICTOR RIGI RPL17 RPS13 RPS27A RPS6KA3 RPS6KA6 RUVBL2 SEC23A SEH1L SF3B1 SGPP2 SHC1 SIAH1 SIKE1 SLC20A1 SLC22A2 SLC38A4 SLC6A12 SLC6A6 SLC7A2 SLC7A5 SLCO1A2 SLCO1B3 SMAD3 SNRPB SOS1 SRC SRD5A3 SRSF2 ST3GAL3 STAT1 STK11 SUCLG1 SUMF1 SUPT5H SYK TAB2 TBP TCP1 TFDP1 TFRC TGIF2 TNRC6C TPM3 TRPC7 TUBB4A UBA52 UBE2D1 UBTF VASP VCAN VCL VHL VPS4A XPO1 ZBTB32
Column: pone.0123047.s007.xlsx-Table_S6_C2_CPREACTOME_trt_5_--Unnamed_34

Genes (314): ABCD2 ABCD3 ACOX1 ADRB3 AGO1 ANGPTL4 AP1S2 AP2S1 ARHGAP36 ARRB2 ARSK ARTN ASNS ATP7B ATP8A1 AVPR2 B2M B3GNT5 B4GALT3 BLMH BUB3 C3 C8A CACNA1A CACNA2D3 CALM1 CALM3 CAP1 CCL16 CCL2 CCNB1 CCR7 CD63 CD8B CDC6 CDH1 CDIPT CDKN1B CENPK CENPO CEP70 CHMP7 CHST1 CHUK CKS1B CLASP1 CLDN1 CLDN14 CLDN17 COL1A1 COL3A1 COL4A1 COL6A3 COL9A1 COX6B1 COX7B CREB1 CRHR2 CTSL CYP24A1 CYP2A13 CYP2J2 CYSLTR2 DAGLB DCTN1 DCTN2 DEFB114 DEFB125 DEGS2 DNAJB9 DOCK2 DOK1 DPAGT1 DPYD DSE EGR1 EIF2AK3 EIF3I EIF4B ELAVL1 EP300 ERCC3 ESR1 EXOSC4 EZR FANCD2 FBXO5 FBXW11 FGA FGD2 FGF1 FGF4 FGF8 FGF9 FGFR1 FRS2 FTL GAK GALNT16 GATA1 GATA4 GBP2 GCG GJD4 GNAI1 GNAS GNB1 GNB2 GNB4 GNG2 GNG7 GNG8 GPAM GPCPD1 GRB2 GRB7 GRIK4 GSTP1 GTF2A1 GTF2F1 GUCY1A2 H1-5 H2AC6 H2BC11 H2BC15 H2BC17 H2BC3 H2BC5 H2BC9 H4C3 HDAC4 HLA-B HLA-DRB5 HLA-G HMGB1 HNRNPC HNRNPF HS2ST1 HSPA8 HTR2A ICAM2 IFNA4 IFNA5 IL1RAP IRF7 ITGB3BP ITPR2 KCNA4 KCNH1 KCNJ3 KL KLB LCP2 LIPC LTF MAP2K1 MAP2K3 MAP2K4 MAPK1 MAPK14 MAPK3 MAPKAPK2 MCF2 MCM6 MDH1 MED14 MEF2C MET MOV10 MT-ND4 MYL6B NARS2 NCBP1 NCBP2 NDST3 NECTIN3 NEU1 NMNAT2 NNT NR3C2 NR4A1 NRAS NRG1 NT5C1B NUP133 NUP42 NUP50 NUP62 NUP88 NUP93 ORC4 ORC6 PACS1 PAK1 PARD6A PARN PDIA6 PDPK1 PDX1 PDYN PELI2 PER2 PFDN1 PGM3 PIK3C3 PIK3CA PIK3CB PIP4K2B PLCB2 PLD1 PMEPA1 POLE POLR2B POLR2E POLR2H POLR2I POLR2J POLR2K POMC PPP2R1A PPP2R1B PPP2R5D PPP3R1 PRELP PRIM1 PRKACB PRKAR1B PRKAR2A PRKCA PRLR PROC PRSS2 PSIP1 PSMA1 PSMA2 PSMA4 PSMA5 PSMA6 PSMA7 PSMB1 PSMB10 PSMB6 PSMB7 PSMB8 PSMB9 PSMC1 PSMC2 PSMC3 PSMC5 RAC1 RAD23B RAF1 RALGDS RAPGEF3 RFC4 RHOA RHOG RNPS1 ROCK2 RPL17 RPS6KA6 RPS6KB2 SAR1B SEC24B SEH1L SEMA6D SF3B6 SH3GL2 SHC1 SIAH2 SLC20A2 SLC22A3 SLC38A5 SLC6A7 SLC7A3 SLC7A6 SLCO1B1 SLCO1C1 SMAD4 SNAP25 SNAPC1 SNRPD3 SOS1 SOS2 SPHK1 SRC SRSF3 ST3GAL6 STAR STAT3 STK26 STRADA SUCLG2 SUMF2 TAB3 TANK TCEA1 TCF12 TERT TLN1 TNRC6A TPM4 TPR TUBB4B UBA52 UBA7 UBE2C UBE2E1 USP11 VPS4B WAS XPO5 ZFYVE9 ZNF143
Column: pone.0123047.s007.xlsx-Table_S6_C2_CPREACTOME_trt_5_--Unnamed_35

Genes (309): ABCD3 ABCG1 ACOX2 AGO2 ANKRD1 AP2A1 APH1A ARF1 ARHGAP4 ASS1 ATP1B1 ATP5F1A ATP8A1 ATP8A2 B3GNT6 B4GALT4 BDKRB1 BLMH BNIP2 BTRC C3AR1 C8B CACNA1B CACNB1 CALM2 CAMK2A CAMK4 CAP2 CCL19 CCL20 CCNB2 CCR8 CD9 CDC7 CDK7 CDS1 CENPL CENPP CEP72 CFLAR CHST11 CHUK CLDN10 CLDN15 CLDN18 CLIP1 CLTA COL1A2 COL4A1 COL4A2 COL9A1 COL9A2 COX6C COX7C CREB1 CRK CTSV CUL1 CYP26A1 CYP2A6 CYP2R1 DAGLA DCTN2 DCTN3 DEFB115 DEFB126 DGKA DNAJC3 DPM1 DPYS DRD1 EEF2K EIF2AK2 EIF2S1 EIF3J EIF4E ELMO1 ELOC ENPP7 ESRRA ETF1 EXOSC5 FANCE FGB FGD3 FGF10 FGF5 FGF9 FGFR1 FGFR2 FOXO1 FUS GAB1 GALNT15 GATA2 GBF1 GBP4 GCG GCGR GNAI2 GNB1 GNB2 GNB3 GNB5 GNG3 GNG8 GNGT1 GPAT2 GPC1 GPD1 GRB7 GRIK5 GRK2 GSK3A GTF2A2 GTF2F2 GTF2H3 GUCY1A1 H1-2 H2AC7 H2BC12 H2BC17 H2BC5 H2BC9 H3C1 H4C1 H4C4 HDAC5 HEPH HLA-C HNRNPD HNRNPH1 HS3ST1 HSP90B1 HTR2B ICAM3 ICOS IFNA5 IFNA6 IGF2R IL1RN ITPR3 ITSN1 JUN KCNA5 KCNH2 KCNJ4 KLB KNL1 LIPE MAML1 MAP2K2 MAP2K4 MAP2K6 MAPK1 MAPK3 MAPKAP1 MAX MCM7 MDH2 MED15 MEF2D MEFV MT-ND4L MX1 MYH10 MYO6 NCBP2 NCF2 NDST4 NECTIN4 NEFL NET1 NEU2 NFYA NMNAT3 NOTCH2 NR4A1 NRG2 NT5C2 NUP153 NUP214 NUP54 NUP58 NUP85 NUP93 NXF1 OCLN OGDH ORC5 P2RY1 PAG1 PAK2 PARD6B PARS2 PDE1A PEDS1-UBE2V1 PELI3 PFDN2 PHLPP1 PIK3CA PIK3CB PIK3R1 PIP5K1B PKLR PLCB3 PLD2 PMM1 POLA1 POLE2 POLR2A POLR2C POLR2F POLR2I POLR2J POLR2K POLR2L POMC PPARA PPM1A PPP2R1B PPP2R5B PPP2R5D PRIM2 PRKACG PRKAR2A PRKAR2B PRKCB PROS1 PSEN1 PSMA2 PSMA3 PSMA5 PSMA6 PSMA7 PSMA8 PSMB10 PSMB2 PSMB7 PSMB8 PSMB9 PSMC1 PSMC2 PSMC3 PSMC4 PSMC6 RAC1 RAE1 RAP1A RAPGEF4 RASGRF1 RBP2 RFC2 RFC5 RHOB RICTOR RND1 RPL10 RPS14 RPS6KA1 RRAS SCARB1 SEC24C SEMA4D SF3B2 SHC1 SLC22A4 SLC24A1 SLC3A1 SLC6A9 SLC7A5 SLC7A7 SLCO1B3 SLCO2A1 SLIT1 SMAD7 SNAPC2 SNRPE SOS1 SPHK2 SRC SRGAP1 SRSF4 ST3GAL1 STARD4 STAT5A STIM1 STRADB STX1A TBK1 TCF3 TFDP1 THEM4 TIMP1 TNRC6B TPR TUBB6 UBA52 UBE2D1 VIM VKORC1 VTA1 VWF WRAP53 WWTR1 XPO1 XRN2 YWHAB ZAP70
Column: pone.0123047.s007.xlsx-Table_S6_C2_CPREACTOME_trt_5_--Unnamed_36

Genes (290): ABCG1 ABCG4 ACOX3 AGO3 AGT AP2A2 APH1B APOA1 ARHGAP40 ARIH2 ATP1B2 ATP5F1B ATP8A2 ATP8B1 AUH B3GNT7 B4GALT5 BDKRB2 BOC BTRC C5 C8G CACNA2D3 CACNB2 CALM3 CAMK2B CASP9 CBLB CCL20 CCL21 CCND1 CCR9 CD24 CDC42 CDK1 CDK9 CDS2 CENPM CENPQ CEP76 CHST12 CLDN11 CLDN16 CLDN19 CLTB CNTRL COL2A1 COL4A2 COL4A3 COL9A2 COL9A3 COX7A2L COX8A CRKL CTNNB1 CTSO CUL5 CYP26B1 CYP2B6 CYP2S1 DAGLB DBF4 DCTN3 DEFB116 DEFB127 DGKB DPM2 DRD5 DSN1 DTYMK DYNC1H1 EDEM1 EIF3K EIF4A1 EIF4B EIF4G1 ERN1 EXOSC1 EXOSC6 FABP1 FANCF FGD4 FGF1 FGF17 FGF6 FGFR1 FGFR2 FGFR3 FGG FOXO3 FYN GAB2 GAL3ST1 GALNT18 GATA3 GBP5 GCGR GHRH GNAI3 GNB2 GNB3 GNB4 GNG10 GNG4 GNGT1 GNGT2 GNS GPC2 GPD1 GPD1L GTF2B GTF2F1 GTF2H1 GTF2H4 GUCY1B1 H1-3 H2AC8 H2BC11 H2BC13 H2BC5 H3C2 H4C1 H4C2 H4C5 HDAC6 HLA-F HMOX1 HNRNPF HNRNPH2 HRAS HS3ST2 HTR2C ICAM1 ICAM4 ICOSLG IFNA6 IFNA7 IKBKB IL2 ITGA1 KALRN KCNA6 KCNB1 KCNH3 KCNJ5 KRAS MALT1 MAML2 MAP2K3 MAP2K6 MAP2K7 MAPK3 MAPK7 MAT1A MAX MCM2 MCM8 MDM2 MED16 MT-ND5 MX2 MYH11 MYL9 NAMPT NCALD NCF4 NEU3 NFYB NGEF NLRC4 NMT1 NOTCH3 NR4A2 NRG4 NT5E NUP155 NUP42 NUP58 NUP62 NUP88 ORC6 P2RY12 PABPC1 PANK1 PARD6G PC PDE1B PDHA1 PDPK1 PFDN4 PIK3CA PIK3CB PIK3CD PIK3R2 PIP5K1C PKP1 PMM2 POLA2 POLR2A POLR2B POLR2D POLR2G POLR2J POLR2K POLR2L POM121 PPA1 PPARGC1A PPP1CA PPP2R2A PPP2R3B PREB PRKACA PRKAR2B PRKCA PRKCG PSEN2 PSMA3 PSMA4 PSMA6 PSMA7 PSMA8 PSMB1 PSMB2 PSMB3 PSMB8 PSMB9 PSMC1 PSMC2 PSMC3 PSMC4 PSMC5 PSMD1 PTF1A RAC1 RANBP2 RAPGEF1 RASGRF2 RASGRP1 RBX1 RDH11 RFC3 RHOA RHOG RNGTT ROCK1 RPA1 RPL10A RPL18 RPS15 RPS6KA1 RPS6KA2 SDC1 SEC24D SERPINC1 SF3B3 SLC22A5 SLC24A2 SLC25A1 SLC3A2 SLC7A6 SLC7A8 SLCO2B1 SLIT2 SMURF2 SNAPC3 SNRPF SOS1 SPDL1 SPTLC1 SRC SRGAP2 SRSF5 ST3GAL2 STARD5 STAT5B STXBP1 SYK TCF4 TIMP2 TNFAIP3 TNRC6C TP53 TPI1 TRAF2 TRIB3 TSC1 UBE2D2 UBE2E1 VBP1
Column: pone.0123047.s007.xlsx-Table_S6_C2_CPREACTOME_trt_5_--Unnamed_37

Genes (285): ABCG2 ABCG5 ACSL1 AGO4 AGTR1 AP2B1 APOA2 ARHGAP4 ARHGAP44 ASB1 ATP1B3 ATP5MC1 ATP8B1 ATP8B3 AZIN1 B3GNT8 B4GALT6 BRS3 C5AR1 C9 CACNA1G CACNB1 CACNB3 CALR CAMK2D CAMK4 CBL CCL21 CCL22 CCNA1 CCND2 CD72 CDC16 CDK2 CENPN CENPT CEPT1 CETN2 CFD CHST13 CLDN12 CLDN17 CLDN2 CLTC COL3A1 COL4A3 COL4A4 COL9A3 COX7B CPSF6 CTSS CYC1 CYCS CYP26C1 CYP2C18 CYP2U1 DEFB118 DEFB128 DGKA DGKD DHFR DPM3 DUT DYNC1H1 DYNC1I2 EGF EIF2AK3 EIF4A1 EIF4A2 EIF4E ELAVL1 ELOB ERCC6L EXOSC1 EXOSC2 EXOSC7 FADS1 FANCG FGF10 FGF18 FGF7 FGFR2 FGFR3 FGFR4 FOXO1 FOXO4 FSHB GALC GALNTL5 GATA4 GBP6 GDNF GHRHR GIP GNAL GNB3 GNB4 GNB5 GNG11 GNG5 GNGT2 GPC3 GPD1L GRB2 GTF2E1 GTF2F2 GTF2H2 H1-4 H2AC14 H2BC11 H2BC12 H2BC14 H3C3 H4C2 H4C3 H4C6 HADHA HCK HDAC1 HDAC7 HELZ2 HIP1R HLA-G HMGA1 HMOX2 HNRNPH1 HNRNPK HS3ST3A1 HTR4 IFNA7 IFNA8 IFNG IKBKE IL2RA ITGA1 ITGA2 ITGA3 ITPR2 JAK2 KCNA7 KCNC2 KCNH4 KCNJ10 KCNJ6 LCK LPA LY96 MALT1 MAML3 MAP2K1 MAP2K4 MAP2K7 MAP3K1 MAP3K7 MAPK8 MASP1 MAT2A MCM10 MCM3 MED17 MKNK1 MLST8 MT-ND6 MYH14 MYLK NAPA NCOA1 NEDD4 NELFB NEU4 NGF NLRP1 NMT2 NOS1 NOTCH4 NR4A3 NUP188 NUP42 NUP85 NUP93 ORC1 PAICS PANK2 PARN PCK1 PCNA PDHB PDPK1 PFDN5 PHLPP1 PIK3CB PIK3CD PIK3R1 PLA2G4A PLCB1 PLEC POLE POLR2B POLR2C POLR2E POLR2H POLR2K POLR2L POM121 PPA2 PPP1CB PPP2R3B PRIM1 PRKACB PRKCA PRKCD PRKCI PRKCQ PSENEN PSMA4 PSMA5 PSMA7 PSMA8 PSMB1 PSMB10 PSMB3 PSMB4 PSMB9 PSMC1 PSMC2 PSMC3 PSMC4 PSMC5 PSMC6 PSMD10 PTEN RAD1 RAE1 RASGRP2 RBPJ RFC4 RFT1 RIPK2 RIT1 RNMT RPA2 RPL10 RPL18 RPL18A RPS10 RPS15A RPS6KA1 RPS6KA2 RPS6KA3 SCT SDC2 SEC31A SEH1L SERPING1 SF3B4 SLC22A6 SLC24A3 SLC25A10 SLC43A1 SLC7A7 SLC7A9 SLCO3A1 SLIT3 SNAPC4 SNRPG SP1 SPTLC2 SRD5A1 SRGAP3 SRSF6 ST3GAL3 STARD6 SYK SYN1 TCEA1 THEM4 TP53 TPSAB1 TRAF6 TRIM24 TSC2 UBE2D3 VAV1 VEGFD XIAP
Column: pone.0123047.s007.xlsx-Table_S6_C2_CPREACTOME_trt_5_--Unnamed_38

Genes (273): ABCG4 ABCG8 ACSL3 AGTR2 AP2M1 APOA5 ARHGAP6 ARHGDIA ASB11 ATP2A1 ATP8B3 ATP8B4 B3GNT2 B3GNT9 B4GALT7 BBOX1 C3 CACNA1H CACNB2 CACNB4 CAMK4 CANX CAPZA1 CASP9 CCL25 CCNA2 CCND3 CDC20 CDC37 CDC42 CDKN1A CENPO CERK CFL1 CHST14 CKAP5 CLDN14 CLDN18 CLDN20 CLTCL1 COL4A1 COL4A4 COL4A5 COX7C CREB1 CTDP1 CYCS CYP27A1 CYP2C19 CYP2W1 DAPK1 DCTN1 DEFB119 DEFB129 DGKB DGKE DHFR DYNC1I2 DYNLL1 EDEM1 EGFR EIF2S1 EIF4A2 EIF4A3 EIF4EBP1 ELOA EP300 ETF1 EXOSC2 EXOSC3 EXOSC8 FANCL FDFT1 FGF17 FGF19 FGF8 FGFR3 FGFR4 FN1 FOXO3 FRS2 FSHR FYN GALNTL6 GART GATA5 GBA1 GBP7 GFAP GFRA1 GIP GLP1R GNB1 GNB4 GNB5 GNG10 GNG12 GNG7 GPC4 GTF2E2 GTF2H1 H2BC1 H2BC12 H2BC13 H2BC15 H2BC9 H3C4 H4C3 H4C4 H4C8 HADHB HDAC2 HDAC8 HLA-A HMGB1 HNRNPH2 HNRNPL HRAS HS3ST3B1 HSD17B12 HSPA8 HTR5A IFNA8 IFNB1 IFNGR1 IKBKG IL2RB INCENP ITGA10 ITGA2B ITGA5 ITPR3 KCNAB1 KCNG2 KCNH5 KCNJ12 KCNJ8 KIT LIG1 LPL MAGED1 MAML1 MAMLD1 MAP2K1 MAP2K2 MAP2K6 MAP3K7 MAPK1 MAPK9 MAPKAP1 MASP2 MAT2B MCM2 MCM4 MCOLN1 MED18 MTOR MTX1 MYH9 NCOA2 NDUFA1 NEB NECAP1 NELFE NGFR NLRP3 NOS2 NR5A1 NUP107 NUP205 NUP58 NUP88 ORC2 PANK3 PCK2 PDHX PFAS PFDN6 PHAX PHLPP1 PIK3CA PIK3CG PIK3R1 PIK3R2 PLCB1 PLCB2 POFUT1 POLA1 POLE2 POLR2C POLR2D POLR2F POLR2I POLR2L PPP1CC PPP2CA PRIM2 PRKACG PRKCA PRKCD PRKCG PSAP PSMA5 PSMA6 PSMA8 PSMB1 PSMB10 PSMB2 PSMB4 PSMB5 PSMC1 PSMC2 PSMC3 PSMC4 PSMC5 PSMC6 PSMD1 PSMD11 PTEN RAD17 RAE1 RAF1 RANBP2 RB1 RBX1 RFC5 RIT2 ROCK2 RORA RPA3 RPL10A RPL18A RPL19 RPS6KA2 RPS6KA3 RPS6KA5 SCTR SDC3 SERP1 SF3B5 SHC1 SKP1 SLC22A7 SLC24A4 SLC25A11 SLC25A4 SLC2A2 SLC43A2 SLC7A8 SLCO4A1 SNAPC5 SPN SRC SRD5A2 SRRM1 SRSF7 ST3GAL6 ST6GAL1 SUPT5H SYN2 SYNJ1 TFDP1 TFPI TRIB3 TRIM25 UBE2K UBE2N VAPA VASP VAV1 XAB2 YWHAB ZMYM2
Column: pone.0123047.s007.xlsx-Table_S6_C2_CPREACTOME_trt_5_--Unnamed_39

Genes (266): ABCG5 ACSL4 AKAP13 AP2S1 APOA1 ARHGAP8 ARHGEF1 ASB12 ATP2A2 ATP8B4 ATP9A B3GNT3 BCAN BCAT1 BLOC1S4 BMAL1 C3AR1 CACNA1I CACNB3 CACNG2 CAMKK1 CAPZA2 CBLB CCK CCL27 CCNB1 CCNE1 CDC23 CDC42 CDK1 CDKN1B CENPP CEP43 CERS2 CHST15 CLASP1 CLDN15 CLDN19 CLDN22 CLU COL4A2 COL4A5 COL4A6 COX8A CUL5 CUX1 CX3CL1 CYP27B1 CYP2C8 CYP39A1 DAPK2 DCTN2 DEFB121 DEFB130A DGKD DGKG DYNLL1 DYRK1A EDEM2 EIF4B EIF4E EIF4G1 ERBB2 ERN1 EXOSC1 EXOSC3 EXOSC4 EXOSC9 FANCM FBXW7 FGF18 FGF2 FGF9 FGFR1 FGFR4 FHL2 FOXO1 FOXO4 GAB1 GATA6 GBA2 GCG GCNT1 GDA GFRA2 GH1 GIPR GNA11 GNB2 GNB5 GNG10 GNG11 GNG13 GNG8 GPC5 GRB2 GTF2F1 GTF2H2 GTF2H3 H2BC13 H2BC14 H2BC17 H2BC3 H2BC9 H3C6 H4C4 H4C5 H4C9 HABP4 HDAC3 HDAC9 HERC5 HMGB2 HNRNPK HNRNPM HS3ST4 HTR6 ICAM1 IFNAR1 IFNGR2 IGF2R IKBKB IL2RG IRAK1 ITGA11 ITGA5 ITGAL ITGB3BP KCNAB2 KCNH6 KCNJ15 KCNJ9 KCNMB1 KCNS3 KITLG KRAS LCLAT1 LIG4 LYN MAML2 MAP2K2 MAP2K7 MAPK1 MAPK10 MAPK3 MAPK8 MAPKAPK2 MBL2 MCM3 MCM5 MDM2 MED19 MGLL MGST1 MT-CYB MTX2 MYC MYL12B NCK1 NCOA3 NDUFA10 NELFCD NOD1 NOS3 NR4A1 NR5A2 NUP133 NUP210 NUP42 NUP93 OBSCN OCRL ORC3 PANK4 PDK1 PFKFB1 PIK3CA PIK3R1 PIK3R2 PIK3R3 PLCB2 PLCB3 PNP POGLUT1 POLA2 POLR2D POLR2E POLR2G POLR2J POM121 PPP1R15A PPP2CB PRIM1 PRKAR1A PRKCD PRKCE PRKCQ PSMA6 PSMA7 PSMB1 PSMB10 PSMB2 PSMB3 PSMB5 PSMB6 PSMC2 PSMC3 PSMC4 PSMC5 PSMC6 PSMD1 PSMD10 PSMD12 QTGAL RAD9A RANBP2 RARS1 RASGRF1 RB1 RBL1 RELA RPA1 RPA4 RPL11 RPL19 RPS11 RPS6KA3 RPS6KA4 RRAS RXRA S100B SDC4 SEH1L SHC1 SLC22A8 SLC24A5 SLC25A12 SLC25A5 SLC40A1 SLC5A5 SLC7A9 SLCO4C1 SMPD1 SNRNP200 SORBS1 SOS1 SPHK1 SQSTM1 SRD5A3 SRSF1 SRSF9 SSB ST8SIA2 SUPT4H1 SYN3 SYNJ2 TAF1 TBXA2R TGIF1 THBD TRIO UBE2L6 VAPB VAV1 VAV3 VIP
Column: pone.0123047.s007.xlsx-Table_S6_C2_CPREACTOME_trt_5_--Unnamed_40

Genes (252): ABCG8 ACSL5 AKT1 ALYREF APP ARHGDIA ARHGEF11 ASB13 ATP2A3 ATP9A ATP9B B3GNT4 B4GALT1 BCAT2 BDH1 BGN C5 CACNA1S CACNB4 CACNG3 CARD9 CCKAR CCL28 CCNB2 CCNE2 CD207 CDC26 CDK1 CDK5 CDKN1A CENPQ CEP43 CERS3 CFTR CHEK1 CHRFAM7A CHST2 CLDN16 CLDN2 CLDN3 CLIP1 CNTRL COL1A1 COL4A3 COL4A6 COL5A1 COPA CS CX3CR1 CXCR4 CYP2A13 CYP2C9 CYP3A4 DAPK3 DCTN3 DEFB123 DEFB131A DGKE DGKH E2F1 EDEM3 EIF4E EIF4E2 ERBB3 ERO1A ETFA EXOSC2 EXOSC4 EXOSC5 FEN1 FGF1 FGF19 FGF20 FGFR1 FOXO3 FRS2 FURIN FYN G0S2 GBA3 GCGR GCNT3 GFRA4 GH2 GLP1R GLRX GNA14 GNB3 GNG10 GNG11 GNG12 GNG2 GNGT1 GPC6 GRB2 GSK3A GTF2F2 GTF2H4 H2BC11 H2BC14 H2BC15 H2BC9 H3-3A H3C7 H4C1 H4C11 H4C5 H4C6 HAUS2 HES1 HGF HLA-A HMGA1 HNRNPL HNRNPR HS3ST5 HTR7 ICAM2 IFNAR2 IKBKB IKBKE IL3 IRAK2 IRF1 ITGA2 ITGA9 ITGAM KCNAB3 KCNH7 KCNJ16 KCNMB2 KIF18A KPNA1 KRAS LPCAT1 MAML3 MAP2K3 MAP3K1 MAP3K14 MAPK10 MAPK11 MAPK3 MAPKAPK3 MCF2 MCM4 MCM6 MED20 MGST2 MLST8 MTTP MYL6 NCOA6 NCOR1 NDUFA11 NELFA NFKBIA NOD2 NR6A1 NRG1 NUP153 NUP214 NUP58 NXF1 ORC4 PAM16 PDK2 PDXK PFKFB2 PICALM PIK3R1 PIK3R2 PIK3R3 PLCB3 PLEKHG2 POLD1 POLR2E POLR2F POLR2H POLR2K PPAT PPP2R1A PRIM2 PRKACB PRKAR1B PRKCG PRKCZ PRMT5 PROS1 PSMA1 PSMA7 PSMA8 PSMB10 PSMB2 PSMB3 PSMB4 PSMB6 PSMB7 PSMC3 PSMC4 PSMC5 PSMC6 PSMD1 PSMD10 PSMD11 PSMD13 PTEN PTK2 RAB6A RARS2 RASGRF2 RBL2 RFC2 RIPK2 RPA2 RPL12 RPL21 RPS12 RPS16 RPS6KA5 RPS6KA6 RRM2 SEH1L SEMA4D SERPINE1 SH2B1 SHC2 SLC11A1 SLC25A13 SLC25A6 SLC2A1 SLC46A1 SLC5A8 SLC8B1 SMPD2 SNRNP40 SORBS3 SRC SRPRA SRSF11 ST8SIA3 STAR SUPT5H SYT1 TAB1 TAF10 TBCA TBP TGIF2 TRPC3 VIPR1 VWF YES1
Column: pone.0123047.s007.xlsx-Table_S6_C2_CPREACTOME_trt_5_--Unnamed_41

Genes (245): ACSL6 ADCY1 AKT2 ARF1 ARHGDIB ARHGEF12 ASB15 ATP2B2 ATP9B B3GNT5 B4GALT2 BCKDHA C5AR1 CACNB1 CACNG2 CACNG4 CALM1 CASP1 CCKBR CCL3 CCL5 CCNC CCND1 CCNH CD36 CDK5R1 CDKN1A CDKN1B CENPT CERS4 CHEK2 CHRNA1 CHST3 CLDN17 CLDN20 CLDN4 COL1A2 COL4A4 COL5A1 COL5A2 COPB1 CSNK1D CXCL1 CYC1 CYP2A6 CYP2D6 CYP3A43 DBF4 DBNL DCTN4 DEFB124 DEFB132 DGKG DGKI DOCK2 E2F2 EIF4E3 EIF4EBP1 ERBB4 ETFB EXOC1 EXOSC3 EXOSC5 EXOSC6 FGF10 FGF2 FGF22 FGFR2 FOXO4 FUT8 FXYD2 GAB1 GCNT4 GDNF GHR GHRH GLA GLIPR1 GLP2R GMPR GNA15 GNG10 GNG11 GNG12 GNG13 GNG3 GNGT2 GRB7 GTF2H1 GTF2H3 GXYLT1 H2BC11 H2BC12 H2BC15 H2BC17 H2BC5 H3C8 H4C12 H4C2 H4C6 H4C8 HAUS2 HDAC1 HES5 HLA-B HNRNPM HNRNPU HRAS HRG HS3ST6 HSP90AA1 ICAM3 IFNB1 IKBKG IL3RA INS IRAK1 IRAK3 IRF2 ITGA2B ITGAV KCNB1 KCNH8 KCNJ2 KCNMB3 KIF2A KPNA1 KPNB1 LCK LPCAT2 LPCAT4 M6PR MAD2L1 MAMLD1 MAP2K4 MAP3K7 MAP3K8 MAPK11 MAPK14 MCM5 MCM7 MED21 MEF2A MGST3 MTOR MYO18A NCAM1 NCOR1 NCOR2 NCSTN NDUFA12 NELFCD NRAS NRBF2 NRG2 NUP155 NUP35 NUP42 ORC5 P2RX7 P4HB PAG1 PDK3 PEX19 PFKFB3 PIK3C2A PIK3R3 PLCB4 PMPCA PNPO POLD2 POLR2F POLR2G POLR2I POLR2L POM121 PREX1 PRKACA PRKAR2A PSMA1 PSMA2 PSMA8 PSMB1 PSMB2 PSMB3 PSMB4 PSMB5 PSMB7 PSMB8 PSMC4 PSMC5 PSMC6 PSMD1 PSMD10 PSMD11 PSMD12 PSMD14 PTEN PTK2B PTPN6 RAE1 RBL1 RBPJ RFC3 RHOA RICTOR ROCK1 RPA3 RPL11 RPL21 RPS17 RPS27A RPS6KA1 RPS6KA6 RRAS SHC3 SKP1 SLC25A10 SLC2A1 SLC2A10 SLC6A12 SMARCD3 SMPD3 SNRPB SRPRB SRSF2 ST8SIA6 STARD4 STEAP3 SYK TAB2 TAF11 TBCB TCAP TCIRG1 TFDP1 TPI1 TPR TRIM33 TRPC4 U2AF1 UNC13B VIPR2 XDH ZNF143
Column: pone.0123047.s007.xlsx-Table_S6_C2_CPREACTOME_trt_5_--Unnamed_42

Genes (234): ADCY2 AGPAT1 AKT3 ARHGDIG ARHGEF16 ARIH1 ASB16 ATP2B3 B3GNT6 B4GALT3 BCKDHB BLOC1S6 CACNB2 CACNG3 CACNG8 CALCA CALM2 CASP10 CCL11 CCL3L1 CCND2 CCR1 CD36 CDC14A CDC16 CDC27 CDKN1B CERS5 CFL1 CHRNA2 CHST5 CHUK CKAP5 CLDN18 CLDN22 CLDN5 COL4A5 COL5A2 COL5A3 COPB2 CRK CSNK1E CXCL10 CYCS CYP2B6 CYP2E1 CYP3A5 DBF4 DCC DCTN5 DEFB125 DEFB134 DGKH DGKK DSN1 E2F3 EIF4G1 ELL EREG ETFDH EXOC2 EXOSC4 EXOSC6 EXOSC7 FGF17 FGF20 FGF23 FGFR3 FRS2 FXYD2 GANAB GFRA1 GHRHR GLB1 GMPR2 GNAI1 GNAS GNG12 GNG13 GNG2 GNG4 GRB10 GRB2 GRHL1 GSK3A GTF2H2 GTF2H4 GXYLT2 H2BC11 H2BC12 H2BC13 H2BC17 H3C1 H3C10 H4C13 H4C3 H4C8 H4C9 HDAC10 HEY1 HLA-C HNRNPR HNRNPUL1 HS6ST1 HSP90AA1 HSPA5 ICAM4 IKBKB IL5 INSR IP6K2 IRAK4 IRF1 IRF3 ITGA3 ITGAX ITGB1 ITGB3BP KCNB2 KCNJ3 KCNMB4 KCNQ1 KIF2B KPNB1 LMNA LPCAT3 LPIN1 MAP2K6 MAPK1 MAPK14 MAPK3 MAPKAP1 MCM6 MCM8 MED1 MED22 MEF2C MTR MYL9 NAPA NCAN NDUFA13 NELFA NELFE NET1 NFKBIA NPAS2 NRAS NRBP1 NRG4 NUP188 NUP37 ORC6 PAK1 PANX1 PDK4 PEDS1-UBE2V1 PEX3 PFKFB4 PIK3R4 PLIN1 PLK1 PMPCB POLD3 POLR2G POLR2H POLR2J POM121 PPCDC PRKACA PRKACB PRKAR2B PRKCA PSMA2 PSMA3 PSMB1 PSMB10 PSMB3 PSMB4 PSMB5 PSMB6 PSMB8 PSMB9 PSMC5 PSMC6 PSMD1 PSMD10 PSMD11 PSMD12 PSMD13 PSMD2 PTPN6 RAC1 RAE1 RAF1 RANBP2 RAPGEF1 RBPJ RFC4 RFNG RHOA RICTOR RPL12 RPL13 RPS18 RPS6KA2 RPS6KB2 SARS2 SH3GL2 SLC26A1 SLC2A11 SLC2A2 SLC6A14 SMPD4 SNRPD1 SOS1 SRSF3 SSR1 STARD5 STAT5A TAAR1 TAB3 TAF12 TBCC TBL1X TCIRG1 THPO TK2 TLN1 TRPC5 U2AF2 UBA52 VAMP2 XPA
Column: pone.0123047.s007.xlsx-Table_S6_C2_CPREACTOME_trt_5_--Unnamed_43

Genes (228): ADCY3 AGPAT2 ANXA1 ARHGEF11 ARHGEF17 ARIH2 ASB17 B3GNT7 B4GALT4 BCAR1 BHMT CACNB3 CACNG4 CALCB CALM1 CALM3 CASP2 CCL16 CCL3L3 CCND3 CCR10 CDC16 CDC20 CDC34 CDK19 CERS6 CHRNA3 CHST6 CHUK CLASP1 CLDN19 CLDN3 CLDN6 CLTA COL5A1 COL5A3 COL6A1 COPE CSK CXCL11 CYP2C18 CYP2F1 CYP3A7 DCTN1 DCTN6 DEFB126 DEFB135 DFFA DGKI DGKQ E2F1 E2F4 EIF4G2 EIF4H ELMO1 EXOC3 EXOSC5 EXOSC7 EXOSC8 FGF18 FGF22 FGF3 FGFR4 FOXO1 GAB1 GABRA1 GFPT2 GFRA2 GIP GM2A GMPS GNAI2 GNB1 GNG13 GNG2 GNG3 GNG5 GRB2 GSK3A H2AC18 H2BC12 H2BC13 H2BC14 H3-3B H3C1 H3C11 H3C2 H4C11 H4C4 H4C9 HDAC11 HDAC3 HEXA HEY2 HLA-DPA1 HNRNPA0 HNRNPU HRAS HUS1 IFITM1 IKBKG IL5RA IRF1 IRF2 IRF3 IRF4 IRS1 ITGA2B ITGA5 ITGB1 ITGB3 ITSN1 KCNC1 KCNJ4 KCNQ2 KIF2C LCK LMNB1 LPCAT4 LPIN2 LSM10 MAP2K7 MAPK10 MAPK3 MAPK7 MCM7 MED10 MED23 MLST8 MNAT1 MT-CYB MYO5B NAT1 NDUFA2 NECAP1 NFKBIB NGEF NOD1 NR1D1 NRP1 NRTN NUP205 NUP43 PABPC1 PAK2 PDP1 PDPK1 PEDS1-UBE2V1 PFKL PGR PIK3CA PIK3R5 PLTP POLD4 POLR2H POLR2I POLR2K PPCS PRKACB PRKACG PRKCB PSMA1 PSMA3 PSMA4 PSMB10 PSMB2 PSMB4 PSMB5 PSMB6 PSMB7 PSMB9 PSMC1 PSMC6 PSMD1 PSMD10 PSMD11 PSMD12 PSMD13 PSMD14 PSMD3 PSTPIP1 PUM1 RAD1 RAE1 RAF1 RANBP2 RASGRF1 RBX1 RFC5 RPL13A RPS13 RPS27A RPS6KA3 RPS6KB2 SAMM50 SATB1 SEH1L SEL1L SHC1 SKP1 SLC26A2 SLC2A12 SLC2A3 SLC6A15 SNRPD2 SOS1 SPRY2 SRC SRSF4 SSRP1 STARD6 STAT5B STS SULT1A3 TAAR2 TAF13 TARS1 TBCD TBL1XR1 TF TLN1 TMOD1 TRAF6 TRPC6 TYMS UBE2D1 UPF3B XPC
Column: pone.0123047.s007.xlsx-Table_S6_C2_CPREACTOME_trt_5_--Unnamed_44

Genes (220): ADCY4 AGPAT3 APLNR ARHGEF12 ARHGEF18 ART1 ASB2 B3GNT8 B4GALT5 BRPF3 CACNB4 CACNG8 CALCRL CALM2 CASP4 CBS CCL17 CCL4 CCNE1 CCR2 CD44 CDC20 CDC23 CDK8 CHAT CHRNA4 CHST7 CLDN2 CLDN4 CLDN7 CLIP1 CLTA CLTC COL5A2 COL6A1 COL6A2 COPG1 CUL1 CXCL12 CYP2C19 CYP2J2 CYP46A1 D2HGDH DAGLA DCTN2 DEFB127 DEFB136 DFFB DGKK DNM1 E2F2 E2F5 EDN1 EIF4G3 EIF5 ERCC2 EXOC4 EXOSC6 EXOSC8 EXOSC9 FGF19 FGF23 FGF4 FOXO3 GABRA2 GFRA4 GIPR GMPPA GNAO1 GNB2 GNG2 GNG3 GNG4 GNG7 GPX1 GRB2 GTF2H3 H2AC19 H2BC13 H2BC14 H2BC15 H3C12 H3C2 H3C3 H4C11 H4C12 H4C5 HBB HBEGF HDAC2 HEXA HEXB HEYL HLA-DPB1 HMGCR HNRNPA1 HNRNPUL1 HRAS HS6ST2 IL6 IRF2 IRF3 IRF5 IRF7 IRS2 ITGA8 ITGAL ITGB2 ITGB3 ITPR2 KALRN KCNC2 KCNJ5 KCNQ2 KCNQ3 KNTC1 LPGAT1 LPIN3 LSM1 LSM11 MAP3K1 MAPK11 MAPK7 MAPK8 MAPRE1 MCM8 MED12 MED24 MTOR MYC NAT2 NDUFA3 NFKBIE NGF NOD2 NR3C1 NUP210 NUP50 OCRL PAK1 PDP2 PDPK1 PFKM PHLPP1 PIK3R1 PIK3R6 PNLIP POLE POLR2I POLR2J POLR2L PPARA PRKACA PRKACG PRKAR1A PRKCD PRNP PSMA2 PSMA4 PSMA5 PSMB2 PSMB3 PSMB5 PSMB6 PSMB7 PSMB8 PSMC1 PSMC2 PSMD1 PSMD10 PSMD11 PSMD12 PSMD13 PSMD14 PSMD2 PSMD4 PYCARD QPRT RAB5C RAD17 RANBP2 RASGRF2 RBM8A RPA1 RPL10 RPL13 RPL14 RPS27A RPS6KA6 SHC1 SKP2 SLC25A12 SLC26A3 SLC2A13 SLC2A4 SLC6A18 SMN1 SNW1 SOS1 SPTAN1 SRC SRSF5 SULT1A4 SUMF1 SUPT16H TAAR5 TAB2 TAF4 TARS2 TBCE TFRC TGS1 THEM4 TNIP2 TNNC1 TRAT1 TRPC7 UBE2D3 VWF YWHAB
Column: pone.0123047.s007.xlsx-Table_S6_C2_CPREACTOME_trt_5_--Unnamed_45

Genes (221): ADCY5 AGPAT4 APP ARHGEF16 ARHGEF2 ASB1 ASB3 B3GNT9 B4GALT6 BSG CALM1 CALM3 CAP1 CASP8 CASR CCL19 CCL5 CCNE2 CCR3 CDC23 CDC26 CHKA CHPF CHRNA5 CHST9 CLDN20 CLDN5 CLDN8 CLOCK CLTC COL6A1 COL6A2 COL6A3 COPZ1 COXFA4 CREB1 CUL2 CXCL13 CYP2C8 CYP2R1 CYP4A11 DAGLB DBF4 DCTN3 DEFB128 DEFB4A DGKQ DIABLO DLAT DNM2 E2F3 EDN2 EIF5B ERCC3 EXOC5 EXOSC7 EXOSC9 FAM153A FBXO5 FCGR1A FGF2 FGF3 FGF5 FOXO4 GABRA3 GLP1R GMPPB GNAQ GNB3 GNG3 GNG4 GNG5 GNG8 GRB2 GSK3A GSR GTF2H4 H2AC20 H2BC14 H2BC15 H2BC17 H2BC9 H3C3 H3C4 H4C1 H4C12 H4C13 H4C6 HBD HDAC3 HEXB HIF1A HLA-DQA1 HMGCS1 HNRNPA2B1 HRAS HS6ST3 HSPG2 IL6R INS IRF3 IRF6 IRF7 ITGA9 ITGB1 ITGB3 ITPR3 JUN KCNC3 KCNJ6 KCNQ3 KCNQ4 KL KNG1 KYAT1 LINGO1 LPIN1 LRP8 LSM2 LYN MAD1L1 MAGOH MAP3K7 MAPK14 MAPK8 MAPK9 MAPRE1 MED14 MED25 MNAT1 MUC12 NEDD1 NGFR NNMT NR4A1 NUP214 NUP54 ORC1 PAK1 PAK2 PDPR PER1 PFKP PICALM PIK3CA PIKFYVE PLCG1 PNLIPRP2 POLE2 POLR2J POLR2K PPARD PPP2CA PRKACB PRKAR1A PRKAR1B PRKCE PSMA3 PSMA5 PSMA6 PSMB3 PSMB4 PSMB6 PSMB7 PSMB8 PSMB9 PSMC2 PSMC3 PSMD10 PSMD11 PSMD12 PSMD13 PSMD14 PSMD2 PSMD3 PSMD5 PSPN RAD9A RFC2 RFK RHAG RIPK2 RNPS1 RPA2 RPL10A RPL13A RPL15 RPS14 RPS19 RRAS SERPINE1 SH3D19 SLC25A1 SLC25A13 SLC26A4 SLC2A2 SLC37A4 SLC6A19 SMN2 SNRPD3 SOS1 SRSF6 ST3GAL3 STAT5A STK24 SUMF2 SUPT4H1 SYVN1 TAAR6 TAF4B TCP1 TFDP1 TNNC2 TOLLIP TRIB3 UBA52 UBE2N UNC5A USP9X VARS1 WWOX
Column: pone.0123047.s007.xlsx-Table_S6_C2_CPREACTOME_trt_5_--Unnamed_46

Genes (217): ADCY6 AGPAT5 ARHGAP4 ARHGEF17 ARHGEF3 ASB11 ASB4 BEX3 C1GALT1 C1QBP CALM2 CAMK2A CAP2 CASP9 CCL2 CCL7 CCNH CCR4 CDC25A CHKB CHPF2 CHRNA6 CHSY1 CLDN22 CLDN6 CLDN9 CNTN1 COL6A2 COL6A3 COL7A1 CPD CPT1A CREB1 CRK CUL3 CXCL16 CYP2C9 CYP2S1 CYP4B1 DEFB129 DEFB4B DGKA DLD DNA2 DNM1L DYNC1H1 EDN1 EDN3 ERCC6L ETF1 EXOC6 EXOSC8 EXTL3 FAU FEN1 FGF20 FGF4 FGF6 FYN GABRA4 GLP2R GNAS GNB4 GNG4 GNG5 GNG7 GNGT1 GNPNAT1 GTF3C2 GUK1 H2AC18 H2AX H2BC15 H2BC17 H2BC21 H3C1 H3C4 H3C6 H4C13 H4C2 H4C8 HBE1 HDAC1 HDAC4 HLA-DQA2 HMGCS2 HNRNPA3 HRAS HSPG2 HYAL1 IL6ST INSR IRF4 IRF7 ISG15 ITGAE ITGB2 JAG1 JAK2 JAM2 KCNC4 KCNJ9 KCNQ5 KDSR KL KLB KRAS KYAT3 LAMP2 LBP LPIN2 LSM2 LSM3 MAD2L1 MAP2K1 MAPK1 MAPK14 MAPK3 MAPK9 MAPKAPK2 MAPT MED15 MED26 MNAT1 MUC13 MYC NDUFA5 NEDD1 NEK2 NRAS NUP35 NUP62 OPLAH ORC2 PAK2 PER2 PGAM1 PIK3C2A PIK3CB PIK3R1 PIP4K2A PIP5K1C POLR2K POLR2L PPARG PPP1CA PPP2CB PRIM1 PRKACG PRKAR1B PRKAR2A PRKCG PSMA4 PSMA6 PSMA7 PSMB4 PSMB5 PSMB7 PSMB8 PSMB9 PSMC1 PSMC3 PSMC4 PSMD11 PSMD12 PSMD13 PSMD14 PSMD2 PSMD3 PSMD4 PSMD6 QTGAL RFC2 RFC3 RHCG RPA3 RPL14 RPL22 RPS15 SDHA SEH1L SH3GL2 SHMT1 SHTN1 SKI SKP1 SLC25A4 SLC26A6 SLC2A3 SLC6A20 SNRPB SNRPE SOS1 SOS2 SRSF7 ST3GAL6 ST8SIA2 STAT5A STAT5B SUPT5H TAAR8 TAB1 TAF5 TATDN2 TECR TJP1 TNNI1 TPR TRAF6 TSC2 TUBA1A UBA52 UGCG UNC5B VARS2 WWTR1 YAP1
Column: pone.0123047.s007.xlsx-Table_S6_C2_CPREACTOME_trt_5_--Unnamed_47

Paper: PMC4386824 (part 12 of 41)
